Paper: PMC12674599
Source: Rummagene, which extracts columns of genes from supplementary tables. Genes are given as human symbols even where the study used another organism, and not in the table's order.

Column: fgene-16-1634588.nxml-TABLE_2-Rank_methods_in_CytoHubba
Genes (11): CCND1, FOS, IL1B, IL6, JUN, MCC, MMP9, NFKB1, PPARG, STAT3, TNF

Column: fgene-16-1634588.nxml-TABLE_2-Unnamed_2
Genes (10): CCND1, PSMA3, PSMA4, PSMA5, PSMA7, PSMB2, PSMC3, PSMC5, PSMD1, TNF

Column: fgene-16-1634588.nxml-TABLE_2-Unnamed_3; fgene-16-1634588.nxml-TABLE_2-Unnamed_4
Genes (10): CCND1, FOS, IL1B, IL6, JUN, LEP, MMP9, NFKB1, STAT3, TNF

Column: fgene-16-1634588.nxml-TABLE_2-Unnamed_5
Genes (10): FOS, IL1B, IL6, JUN, LEP, MMP9, NFKB1, PPARG, STAT3, TNF

Column: fgene-16-1634588.nxml-TABLE_2-Unnamed_6
Genes (10): CCNA2, GCG, HLA-A, IL6, JUN, MYC, OPRM1, PDYN, TNF, UBE2I

Column: fgene-16-1634588.nxml-TABLE_2-Unnamed_7
Genes (10): FOLH1, GHSR, IL1B, IL6, NGFR, OPRD1, PSMA5, PSMB4, TNF, TYR

Column: Table1.xlsx-Targets-Protein_targets
Genes (314): ACE, ADAM12, ADCY5, ADORA1, ADRM1, AGTR2, AKR1B1, ALDH1A2, ALDH1B1, ALDH2, ALOX5, ALPI, ANPEP, APH1A, APH1B, BACE1, BCHE, BMP1, BRPF1, BRS3, C3AR1, C5AR1, CA1, CA12, CA13, CA4, CA7, CA9, CAPN1, CAPN2, CAPNS1, CASP1, CASP6, CASP8, CASP9, CBR1, CBX2, CBX4, CBX6, CBX7, CBX8, CCKAR, CCKBR, CCNA2, CCND1, CDC25B, CDK2, CDK4, CDYL, CDYL2, CEBPB, CFB, CHRND, CNR1, CNR2, CPA3, CSF2RA, CSF2RB, CTSB, CTSD, CTSE, CTSK, CTSL, CXCR4, CYP1B1, DDOST, DLG4, DTYMK, ECE1, EDNRA, EDNRB, ENPEP, ERAP1, ERAP2, ERFE, F11, F2, F2R, F2RL1, F7, FCER2, FFAR4, FNDC5, FOLH1, FOS, FPR1, FPR2, FURIN, GAL, GBA1, GBA2, GCG, GH2, GHR, GHRL, GHSR, GLUL, GNPAT, GNRH1, GNRH2, GNRHR, GRB2, GRIA1, GRIA3, GRM8, GRPR, HGFAC, HLA-A, HLA-DRB1, HLA-DRB3, HMGCR, HPN, HRAS, IFNAR2-IL10RB, IL12RB1, IL1B, IL2, IL6, IL6R, IL6ST, ITGA2B, ITGA4, ITGB1, ITGB3, JAK2, JAK3, JUN, KEAP1, KISS1, KISS1R, KLK1, KLK3, KLKB1, KMO, LEP, LGALS9, LNPEP, LTB4R, LTB4R2, MAGI3, MAX, MBOAT4, MC1R, MC3R, MC4R, MC5R, MME, MMEL1, MMP1, MMP10, MMP11, MMP12, MMP14, MMP15, MMP17, MMP2, MMP25, MMP26, MMP3, MMP7, MMP8, MMP9, MYC, NCOR2, NCSTN, NFKB1, NGFR, NLRP1, NMBR, NMUR1, NMUR2, NPFFR1, NPFFR2, NPR1, NPR3, NPS, NPY, NPY1R, NPY2R, NPY5R, NT5M, NTSR1, NTSR2, OPRD1, OPRK1, OPRL1, OPRM1, OSM, P2RY2, P2RY4, P2RY6, P4HB, PADI6, PCSK1, PCSK2, PCSK5, PCSK6, PCSK7, PDYN, PGC, PGD, PLG, POLA1, POLB, POLD1, POLG, POMC, PPARA, PPARD, PPARG, PRLR, PROC, PROKR2, PRSS3, PSEN1, PSEN2, PSENEN, PSMA1, PSMA2, PSMA3, PSMA4, PSMA5, PSMA6, PSMA7, PSMA8, PSMB1, PSMB10, PSMB11, PSMB2, PSMB3, PSMB4, PSMB5, PSMB6, PSMB7, PSMB8, PSMB9, PSMC1, PSMC2, PSMC3, PSMC4, PSMC5, PSMC6, PSMD1, PSMD11, PSMD12, PSMD13, PSMD14, PSMD2, PSMD3, PSMD4, PSMD6, PSMD7, PSMD8, PTPN1, PTPN2, PTPN9, PTPRA, PTPRC, PTPRS, QRFPR, RAD51, REN, RUVBL1, RXFP1, SEM1, SHC1, SIRT1, SIRT2, SIRT3, SLC12A2, SLC12A5, SLC15A1, SLC28A3, SLC2A4, SLC5A1, SLC5A2, SLC5A4, SOCS3, SORCS3, SPSB2, SRD5A1, SRD5A2, SST, SSTR1, SSTR2, SSTR3, SSTR4, SSTR5, ST14, ST3GAL1, STAT1, STAT3, STAT6, TAC3, TACR1, TACR2, TACR3, TDP1, TK1, TK2, TMPRSS11D, TMPRSS6, TNF, TOP1, TYMP, TYMS, TYR, UBE2I, UCP1, UGCG, WDR5, XDH, XIAP, YARS1

Column: Table1.xlsx-proteasomestring_PPI-node1
Genes (42): ADRM1, IFNG, POMP, PSMA1, PSMA2, PSMA3, PSMA4, PSMA5, PSMA6, PSMA7, PSMA8, PSMB1, PSMB10, PSMB11, PSMB2, PSMB3, PSMB4, PSMB5, PSMB6, PSMB7, PSMB8, PSMB9, PSMC1, PSMC2, PSMC3, PSMC4, PSMC5, PSMC6, PSMD1, PSMD11, PSMD12, PSMD14, PSMD2, PSMD3, PSMD4, PSMD7, PSMD8, PSMD9, PSME1, PSME2, PSME3, PSME4

Column: Table1.xlsx-proteasomestring_PPI-node2
Genes (41): POMP, PSMA1, PSMA2, PSMA3, PSMA4, PSMA5, PSMA6, PSMA7, PSMA8, PSMB1, PSMB10, PSMB11, PSMB2, PSMB3, PSMB4, PSMB5, PSMB6, PSMB7, PSMB8, PSMB9, PSMC1, PSMC2, PSMC3, PSMC4, PSMC5, PSMC6, PSMD1, PSMD11, PSMD12, PSMD14, PSMD2, PSMD3, PSMD4, PSMD7, PSMD8, PSMD9, PSME1, PSME2, PSME3, PSME4, PSMF1
